Paper: PMC9509651
Source: Rummagene, which extracts columns of genes from supplementary tables. Genes are given as human symbols even where the study used another organism, and not in the table's order.

Column: 13148_2022_Article_1337.nxml--Gene
Caption: diagnosis and screening of LC (Table 1). For example, Kneip et al. reported that SHOX**2**  The involvement of the single gene in LCB3GAT2BCAR1HOPXHOXD11MIR1203MYL9SLC9A3R2SYT5VTRNA1-3HLF
Genes (8): HOXD11 MYL9 HOPX BCAR1 B3GAT2 NHERF2 SYT5 HLF
